Paper: PMC9975668
Gene lists read by software from the paper's tables and supplementary files (Rummagene). Names were converted to human gene symbols, whatever the organism studied; row order is not kept.

Column: ccr-22-2060_supplementary_table_s6_suppts6.xlsx-Mapping_UP-queryItem; ccr-22-2060_supplementary_table_s6_suppts6.xlsx-Mapping_UP-preferredName
Caption: Proteomics: DE and Reactome of Cyt proteins  Click here for additional data file
Genes (79): AAK1, ACADM, ACSS2, ADD1, AFG3L2, AGK, ALDH3A2, ARFIP1, ARGLU1, ARHGAP4, ARMCX3, BCKDHB, BIN1, C8orf82, CALML3, CAMK2D, CLEC3A, CLTA, CLTB, CLYBL, DNAJA2, DNAJC2, DPEP1, EIF3J, EPHX2, EPPK1, FCGRT, FLNB, FTH1, GLUD1, GNPAT, GOLGA4, GPX4, GRPEL1, GSTM1, H2BC21, HACD3, HLA-DPB1, HLA-DQB1, HMOX1, HSPA1A, HTATSF1, IMMT, ITGB2, KDM1A, LANCL2, LRP2, LSP1, LUC7L2, MAPT, MRPL11, MRPS35, NDUFAF2, NDUFB10, NEK7, NHERF1, NUP155, PCDH1, PDCD5, PFDN6, PHKB, PLIN2, PPP1CC, RANBP2, RBM28, RPL36AL, RPS29, RTRAF, SAP130, SEC61G, SGPL1, SLC1A4, SLC25A4, SLC27A2, SMAP1, STK10, THEM6, TUBB1, VIM

Column: ccr-22-2060_supplementary_table_s6_suppts6.xlsx-Mapping_DOWN-Unnamed_1; ccr-22-2060_supplementary_table_s6_suppts6.xlsx-Mapping_DOWN-Unnamed_3
Caption: Proteomics: DE and Reactome of Cyt proteins  Click here for additional data file
Genes (108): AAMDC, AASDHPPT, ABRACL, ACAD8, ADA, ADAM10, AKT2, ALCAM, ALDH1L2, ALDH2, APCS, AS3MT, ATE1, B4GALT1, BCAM, BIRC6, BLVRA, CASK, CASP14, CBR1, CBR3, CFD, CLIP1, CNN1, COL11A1, COL5A1, COMP, CRELD2, CRTAP, CST3, CTPS2, CYB5A, DAB2, ECM1, EEF1A2, ERBB2, ERLIN1, ERO1A, EVPL, FAP, FBN1, FKBP10, FKBP7, GABARAPL2, GANAB, GATM, GNG12, GUSB, HINT2, HLA-C, HTATIP2, HYOU1, IFI35, IFT27, ISG15, ISLR, ITGAV, ITGB5, LGALS3BP, LMAN1, LRP1, LRRC15, LSM3, LSM7, MIA2, MRC2, NAAA, NAGLU, NAMPT, NDUFAB1, NRBP1, NXN, P3H1, P4HA1, P4HA2, PAPSS2, PDIA4, PFKM, PFN2, PGM1, PLTP, PLXDC2, POFUT1, POGLUT3, PON2, PPFIBP1, PPIC, PRKG1, PTGFRN, PXDN, RAB23, RAB31, RASA1, RBP1, RDH11, SDF2L1, SLC12A2, SORT1, SPARC, SPON1, SUMF2, SUMO3, TIMP1, TLN2, TP53I3, TPPP3, UAP1L1, ZNF185

Column: ccr-22-2060_supplementary_table_s7_suppts7.xlsx-Mapping__UP-Unnamed_1
Caption: Proteomics: DE and Reactome of Nuc proteins  Click here for additional data file
Genes (168): ABHD12, ABR, ACSF2, ADD1, ADD3, AGO2, ANXA3, APCS, APOH, ARG1, ASPN, AZGP1, BGN, C1QA, C1QTNF3, C1R, C2, C4BPA, C5, C8A, C8B, CAVIN3, CC2D1A, CD81, CD93, CFH, CFHR1, CHD3, CLASP1, CLEC3B, CLU, CNN1, COL10A1, COL16A1, COMMD10, CORO1C, CPXM2, CRAT, CSRP1, CSRP2, CYBC1, DCN, DPEP1, DPT, DSP, ECM1, EDC4, EEF1A2, EFEMP1, EPB42, ERLIN1, ESYT2, FBLN2, FERMT2, FHL1, FLII, GALNT1, GALNT7, GFPT1, GNB2, GNB4, GNG12, GP1BA, GPD2, GPHRB, HMGCS2, HOOK3, HSD17B11, HSPA12B, IFI35, IGFBP7, ISLR, JCHAIN, KDSR, LBP, LEMD2, LMF2, LMNA, LMOD1, LTBP2, LTF, LYZ, MACROH2A1, MAGT1, MAN1B1, MAN2A1, MAN2C1, MAP1LC3B2, MFAP4, MFGE8, MPC2, MRPS34, MTCH2, MUC1, MYH10, MYH11, MYLK, MYO1D, NCAM2, NCKAP1, NDUFAB1, NDUFB9, NDUFS2, NDUFS7, NDUFS8, NIBAN1, NOMO3, OAS2, ODR4, PAXX, PCOLCE, PDIA5, PGM5, PIGR, PIK3C3, PIP, PLAT, PLCB3, PLG, PLGRKT, PRELP, PSAP, PTGS1, QSOX1, ROCK1, RSU1, SACM1L, SCUBE2, SDCBP, SF3A3, SFRP4, SFXN3, SLC16A1, SLC27A2, SLC35A2, SLC35F6, SLC4A1, SNTB2, SOD3, SORBS2, SORBS3, SPTA1, SPTB, STOM, STRN, STT3B, SUPT6H, TAGLN, TIMP1, TIMP3, TLN2, TM9SF4, TMEM167A, TMT1A, TOLLIP, TOMM40, TPM1, TPM2, TRIP10, TRIP11, UBXN4, VAC14, VPS26B, VPS39, VTN, VWF, ZG16B, ZNF185

Column: ccr-22-2060_supplementary_table_s7_suppts7.xlsx-Mapping__UP-Unnamed_3
Caption: Proteomics: DE and Reactome of Nuc proteins  Click here for additional data file
Genes (168): ABHD12, ABR, ACSF2, ADD1, ADD3, AGO2, ANXA3, APCS, APOH, ARG1, ASPN, AZGP1, BGN, C1QA, C1QTNF3, C1R, C2, C4BPA, C5, C8A, C8B, CAVIN3, CC2D1A, CD81, CD93, CFH, CFHR1, CHD3, CLASP1, CLEC3B, CLU, CNN1, COL10A1, COL16A1, COMMD10, CORO1C, CPXM2, CRAT, CSRP1, CSRP2, CYBC1, DCN, DPEP1, DPT, DSP, ECM1, EDC4, EEF1A2, EFEMP1, EPB42, ERLIN1, ESYT2, FBLN2, FERMT2, FHL1, FLII, GALNT1, GALNT7, GFPT1, GNB2, GNB4, GNG12, GP1BA, GPD2, GPHRA, HMGCS2, HOOK3, HSD17B11, HSPA12B, IFI35, IGFBP7, ISLR, JCHAIN, KDSR, LBP, LEMD2, LMF2, LMNA, LMOD1, LTBP2, LTF, LYZ, MACROH2A1, MAGT1, MAN1B1, MAN2A1, MAN2C1, MAP1LC3B2, MFAP4, MFGE8, MPC2, MRPS34, MTCH2, MUC1, MYH10, MYH11, MYLK, MYO1D, NCAM2, NCKAP1, NDUFAB1, NDUFB9, NDUFS2, NDUFS7, NDUFS8, NIBAN1, NOMO3, OAS2, ODR4, PAXX, PCOLCE, PDIA5, PGM5, PIGR, PIK3C3, PIP, PLAT, PLCB3, PLG, PLGRKT, PRELP, PSAP, PTGS1, QSOX1, ROCK1, RSU1, SACM1L, SCUBE2, SDCBP, SF3A3, SFRP4, SFXN3, SLC16A1, SLC27A2, SLC35A2, SLC35F6, SLC4A1, SNTB2, SOD3, SORBS2, SORBS3, SPTA1, SPTB, STOM, STRN, STT3B, SUPT6H, TAGLN, TIMP1, TIMP3, TLN2, TM9SF4, TMEM167A, TMT1A, TOLLIP, TOMM40, TPM1, TPM2, TRIP10, TRIP11, UBXN4, VAC14, VPS26B, VPS39, VTN, VWF, ZG16B, ZNF185

Column: ccr-22-2060_supplementary_table_s7_suppts7.xlsx-Mapping__DOWN-queryItem; ccr-22-2060_supplementary_table_s7_suppts7.xlsx-Mapping__DOWN-preferredName
Caption: Proteomics: DE and Reactome of Nuc proteins  Click here for additional data file
Genes (173): ABCF1, ABRACL, AIP, AK2, AMDHD2, ANP32A, ANP32E, ARFGEF1, ARFIP2, ARHGDIB, ATP5F1D, ATP6V1D, BASP1, BPHL, C1QBP, CALU, CARHSP1, CAST, CD2AP, CHMP4A, CHMP4B, CNDP2, COMMD3, CPOX, CRABP2, CTTN, DCTD, DCTN2, DENND2D, DIABLO, DPM1, DTYMK, DUT, ECHDC1, ECHS1, EIF3J, ELOC, EPB41L1, EPB41L3, EVPL, FAF1, FAHD2A, FAM50A, GATD3, GBP1, GK, GRPEL1, HCLS1, HGS, HLA-C, HSPD1, HSPH1, HUWE1, IDH3A, IDH3B, IDH3G, IRF2BP2, ITPA, KLC1, LAGE3, LAMTOR1, LAP3, LARP1, LUC7L2, MAP3K14, MAP4, MAVS, MCM2, MCM4, MCM6, MCM7, MDC1, MESD, MLPH, MOB1A, MTX1, NAP1L1, NASP, NCALD, NDRG3, NFYC, NSFL1C, NUDT3, NUDT4, NUP85, OGFR, OSBPL1A, OSGEP, PAIP1, PCNA, PDCD4, PDP1, PFDN2, PFDN5, PFN1, PGK1, PLEKHO2, PLS1, PPFIA1, PPFIBP2, PPID, PPIL2, PPM1A, PPM1B, PPM1G, PPP2R5E, PPP4R1, PPP6C, PPT1, PRKCD, PRKCSH, PRPSAP1, PSMB8, PSMD4, PSME1, PSME2, PSME3, PTGES2, PUDP, PVALB, RAB4A, RABEP1, RAD23B, RANBP1, RANBP3, RAP1GDS1, REL, RHOG, RPL23, RPL27, RPL27A, RPS10, RPS14, RPS15, RPS24, RPS26, RPS27, RPS5, RPS6, RPS7, RUFY1, SARS2, SART3, SEC16A, SH3GLB1, SHPK, SLC25A24, SLIRP, SMAD2, SNX4, SPG7, SRP14, SRRM2, STMN1, SYAP1, THUMPD1, TMX1, TOM1L1, TPD52, TRMT112, TSNAX, TXNDC12, UBA2, UBAP2L, UBE2K, UBQLN1, UBQLN2, UBXN7, USP8, VAV2, VWA8, WDR44, YBX1

Column: ccr-22-2060_supplementary_table_s8_suppts8.xlsx-Mapping_Column_A-queryItem; ccr-22-2060_supplementary_table_s8_suppts8.xlsx-Mapping_Column_A-preferredName
Caption: Proteomics: Enrichment analysis from heatmap  Click here for additional data file
Genes (138): AAK1, AAMP, ACOX1, ADA2, AIF1, ANAPC1, ANP32E, APIP, ARID1B, BAX, BIN1, BMI1, BRD7, C1QBP, C8orf82, CAB39L, CDC23, CDKN2AIP, CLTB, COPS7A, COTL1, CPSF2, CSTF2T, CTSS, CYP1B1, DHX15, DLG3, DST, ECH1, EIF3J, EP300, EPB41L1, EPHX2, EXOC6, EXOC6B, FADD, FAF1, FAM50A, FARP2, FBLN7, FCGRT, FGL2, GAS7, GATAD2A, GIMAP8, GMIP, GNPAT, GPKOW, GPX4, GRPEL1, GZMA, H2BC21, HADH, HLA-DPA1, HLA-DPB1, HLA-DQA1, HLA-DQB1, HLA-DRA, HLA-DRB1, HS3ST6, IL16, INTS13, INTS2, IRF2BP2, ITGB2, ITIH1, ITPA, LSP1, LUC7L2, LYAR, LZIC, MAP2K6, MAVS, MCM4, MED16, MICAL2, MICOS13, MLPH, MRPL11, MRPL15, MRPL27, MRPS35, MYO1F, NCOA5, NDE1, NELFE, NFYC, NOL6, NUP88, PACSIN3, PALM2AKAP2, PCBD2, PDCD4, PDCD5, PDE12, PFDN5, PHYH, PIP4K2B, PPP1R18, PPP6C, PQBP1, PRKAG1, PSTPIP2, PTMS, RAB22A, RAB4A, RANBP3, RAVER1, RBFOX1, RBM15, RBM28, RBPMS, RFX1, RPS29, RTN4, SFXN2, SHPK, SLTM, SMAP1, SMARCA1, SP100, SPAG7, STK10, STK39, STMN1, STMN2, TIMM44, TOM1L1, TPD52, TRIM22, TRIM26, TRMT1L, TSNAX, UBQLN4, VWA8, WDR3, WDR33, YTHDC2

Column: ccr-22-2060_supplementary_table_s8_suppts8.xlsx-Mapping_Column_C-queryItem
Caption: Proteomics: Enrichment analysis from heatmap  Click here for additional data file
Genes (273): A2M, ABI2, ACE2, AGR3, AK1, ALCAM, ALDH1A1, ALDH5A1, AMBP, ANXA3, APAF1, APCS, APLP2, APOD, APOH, ARG1, ARID1A, ASPN, ATE1, AZGP1, B4GALT1, BGN, BIN3, BLVRA, BLVRB, C1R, C2, C4A, C4B, C7, C8A, C8B, C8G, C9, CA12, CA2, CASP14, CBR1, CBR3, CD14, CD59, CD81, CD93, CEACAM5, CEBPZ, CFAP298, CFD, CGGBP1, CHD3, CILP, CLEC11A, CLU, CMA1, CNN1, COL10A1, COL16A1, COL2A1, COL3A1, COL5A1, COL6A2, CORO1C, CPA3, CPXM2, CSPG4, CTHRC1, CYP2A6, DAPK3, DCD, DCN, DDX59, DEFA3, DMAP1, DPT, DSG1, ECM1, EEF1A2, EFEMP1, EHF, EP400, EPB42, EPHX1, EPX, ERCC4, ERLIN1, ESYT2, ETV6, F2, FABP5, FARS2, FBLN2, FBN1, FCGR3A, FHL1, FMOD, FTO, GALNS, GALNT7, GDPGP1, GFRA1, GNG12, GP1BA, GPC4, GPD1L, GPHRB, GPRC5A, GPX3, GUSB, H1-2, HGD, HMGCL, HSPA2, HSPB6, HTRA1, IDUA, IGFBP7, IGLL5, INPP4B, INTS5, IQGAP2, IRAK4, ITGA1, ITGA6, ITGAV, ITGB4, ITGB6, ITIH4, ITIH5, JCHAIN, JMJD7, KANK2, KNG1, LAMA5, LBP, LGALS3BP, LGALS8, LMOD1, LYZ, MAOB, MAP4K5, MARCHF5, MAT2B, MCAM, MEF2D, MFAP4, MFGE8, MLYCD, MRC2, MRPL19, MRPL46, MRPL50, MRPS26, MTIF3, MUC1, MVD, MYH11, MYL6B, MYLK, MYO10, NAT1, NDUFAB1, NDUFB4, NFYA, NIBAN1, NID1, NIP7, NIPBL, NRP1, NUDT16, NUP35, OGN, OLFML3, ORC4, OVCA2, PCOLCE, PCYOX1L, PFKM, PGLYRP2, PGM5, PHF3, PHKG2, PHYKPL, PIGR, PIK3C2A, PIK3C3, PIP, PLEKHA6, PLTP, PLXDC2, PODN, POGLUT3, POLR1E, POU2F1, PPIH, PRCP, PRELP, PRKG1, PROS1, PRPF38A, PSMB6, PSMB7, PSMG3, PTGFRN, PTGS1, QSOX1, RAB11FIP1, RAB27B, RAD21, RBP1, RBPJ, REEP6, RIDA, RNASE4, RRP8, SAA4, SCAF11, SCCPDH, SCUBE2, SEPTIN1, SERPINA3, SERPIND1, SFRP4, SGSH, SIPA1, SLC39A11, SMARCD1, SMC2, SOD3, SON, SORBS1, SORBS2, SORBS3, SORT1, SPECC1, SRBD1, STAG1, STAG2, STEAP4, STOM, SUPT6H, SUSD2, SYNPO2, SYPL1, TAF6, TAF9, TAGLN, TERF2, TIMM13, TIMP1, TK2, TLN2, TM9SF4, TMEM119, TMEM63A, TPM1, TPM2, TPRG1, TPSAB1, TRAF6, TRAPPC9, TRIM72, TTC9, TXLNG, UEVLD, UROD, VIL1, VPS8, VTN, VWF, WDR45B, ZC3H13, ZG16B, ZNF185, ZNF512

Column: ccr-22-2060_supplementary_table_s8_suppts8.xlsx-Mapping_Column_C-preferredName
Caption: Proteomics: Enrichment analysis from heatmap  Click here for additional data file
Genes (273): A2M, ABI2, ACE2, AGR3, AK1, ALCAM, ALDH1A1, ALDH5A1, AMBP, ANXA3, APAF1, APCS, APLP2, APOD, APOH, ARG1, ARID1A, ASPN, ATE1, AZGP1, B4GALT1, BGN, BIN3, BLVRA, BLVRB, C1R, C2, C4A, C4B, C7, C8A, C8B, C8G, C9, CA12, CA2, CASP14, CBR1, CBR3, CD14, CD59, CD81, CD93, CEACAM5, CEBPZ, CFAP298, CFD, CGGBP1, CHD3, CILP, CLEC11A, CLU, CMA1, CNN1, COL10A1, COL16A1, COL2A1, COL3A1, COL5A1, COL6A2, CORO1C, CPA3, CPXM2, CSPG4, CTHRC1, CYP2A6, DAPK3, DCD, DCN, DDX59, DEFA3, DMAP1, DPT, DSG1, ECM1, EEF1A2, EFEMP1, EHF, EP400, EPB42, EPHX1, EPX, ERCC4, ERLIN1, ESYT2, ETV6, F2, FABP5, FARS2, FBLN2, FBN1, FCGR3A, FHL1, FMOD, FTO, GALNS, GALNT7, GDPGP1, GFRA1, GNG12, GP1BA, GPC4, GPD1L, GPHRA, GPRC5A, GPX3, GUSB, H1-2, HGD, HMGCL, HSPA2, HSPB6, HTRA1, IDUA, IGFBP7, IGLL5, INPP4B, INTS5, IQGAP2, IRAK4, ITGA1, ITGA6, ITGAV, ITGB4, ITGB6, ITIH4, ITIH5, JCHAIN, JMJD7, KANK2, KNG1, LAMA5, LBP, LGALS3BP, LGALS8, LMOD1, LYZ, MAOB, MAP4K5, MARCHF5, MAT2B, MCAM, MEF2D, MFAP4, MFGE8, MLYCD, MRC2, MRPL19, MRPL46, MRPL50, MRPS26, MTIF3, MUC1, MVD, MYH11, MYL6B, MYLK, MYO10, NAT1, NDUFAB1, NDUFB4, NFYA, NIBAN1, NID1, NIP7, NIPBL, NRP1, NUDT16, NUP35, OGN, OLFML3, ORC4, OVCA2, PCOLCE, PCYOX1L, PFKM, PGLYRP2, PGM5, PHF3, PHKG2, PHYKPL, PIGR, PIK3C2A, PIK3C3, PIP, PLEKHA6, PLTP, PLXDC2, PODN, POGLUT3, POLR1E, POU2F1, PPIH, PRCP, PRELP, PRKG1, PROS1, PRPF38A, PSMB6, PSMB7, PSMG3, PTGFRN, PTGS1, QSOX1, RAB11FIP1, RAB27B, RAD21, RBP1, RBPJ, REEP6, RIDA, RNASE4, RRP8, SAA4, SCAF11, SCCPDH, SCUBE2, SEPTIN1, SERPINA3, SERPIND1, SFRP4, SGSH, SIPA1, SLC39A11, SMARCD1, SMC2, SOD3, SON, SORBS1, SORBS2, SORBS3, SORT1, SPECC1, SRBD1, STAG1, STAG2, STEAP4, STOM, SUPT6H, SUSD2, SYNPO2, SYPL1, TAF6, TAF9, TAGLN, TERF2, TIMM13, TIMP1, TK2, TLN2, TM9SF4, TMEM119, TMEM63A, TPM1, TPM2, TPRG1, TPSAB1, TRAF6, TRAPPC9, TRIM72, TTC9, TXLNG, UEVLD, UROD, VIL1, VPS8, VTN, VWF, WDR45B, ZC3H13, ZG16B, ZNF185, ZNF512

Column: ccr-22-2060_supplementary_table_s8_suppts8.xlsx-Mapping_Column_B-queryItem; ccr-22-2060_supplementary_table_s8_suppts8.xlsx-Mapping_Column_B-preferredName
Caption: Proteomics: Enrichment analysis from heatmap  Click here for additional data file
Genes (28): CBX8, CFP, EARS2, FAM184B, FOXA1, GATA3, HMGN4, IRF2, KDM2A, LTF, MBD2, MDC1, MORC3, MRPS14, NACC1, NFIB, NTHL1, ORC3, PHC2, PHF2, RALGAPA2, RBM22, SDCBP, URB1, USP48, VPS33B, YEATS4, ZKSCAN1
